Paper: PMC7161353 (part 1 of 4)
Gene lists read by software from the paper's tables and supplementary files (Rummagene). Names were converted to human gene symbols, whatever the organism studied; row order is not kept.

Column: supp_073353.119_Supplemental_Tab_S1.xlsx-A549_DEGs-gene_name
Caption: Supplemental Material
Genes (2245): AARS1, ABCA1, ABCA10, ABCA3, ABCA5, ABCC2, ABCE1, ABCF1, ABCG1, ABCG2, ABHD10, ABHD17C, ABLIM2, ABLIM3, ACOT7, ACTA2, ACTG1, ACTR1B, ACTR2, ACTR3B, ACYP1, ADAM20, ADAM9, ADARB1, ADAT2, ADCY5, ADCY9, ADGRF4, ADM, ADPRS, ADRA2C, AEN, AFAP1L2, AFG2B, AGFG2, AGMAT, AGO4, AGRN, AHNAK, AHNAK2, AHR, AHSA1, AIFM1, AIMP1, AJUBA, AK4, AK9, AKAP12, AKAP5, AKIRIN2, ALDH3A2, ALDH5A1, ALDH7A1, ALDH9A1, ALDOA, ALDOC, ALG10, ALG6, ALOX5, ALPK3, ALS2CL, ALYREF, AMFR, AMIGO2, AMMECR1, AMOTL2, AMPD3, ANAPC2, ANGPTL4, ANK1, ANKEF1, ANKRD13A, ANKRD18B, ANKRD24, ANKRD36, ANKRD37, ANKRD9, ANKS1B, ANKZF1, ANO6, ANO7, ANO9, ANP32A, ANP32B, ANP32E, ANXA3, ANXA4, AOX1, AP5B1, APOBEC3B, APOL2, APOO, APP, AREG, ARFGEF3, ARG2, ARHGAP11A, ARHGAP11B, ARHGAP19, ARHGAP29, ARHGAP4, ARHGAP42, ARHGAP45, ARHGDIA, ARHGEF18, ARHGEF26, ARHGEF37, ARHGEF4, ARID5A, ARL13B, ARL4C, ARLN, ARMC1, ARMC7, ARRB2, ARRDC2, ARRDC3, ARSA, ARSD, ARV1, ARX, ASCC2, ASF1A, ASF1B, ASNS, ASPM, ASRGL1, ASS1, ASTN2, ATAD2, ATAD3A, ATAD5, ATF7IP, ATF7IP2, ATG3, ATG4C, ATIC, ATOH8, ATP1B1, ATP23, ATP5MC1, ATP5PF, ATP6V0A4, ATRNL1, AUNIP, AURKA, AURKB, AVIL, B3GALT4, B3GNT4, B4GALNT4, BACE2, BACH1, BAG2, BAG3, BAHCC1, BANF1, BASP1, BAX, BCAR3, BCCIP, BCKDK, BCL11B, BCL2, BCL2L12, BCL6, BCL9, BCS1L, BEND3, BFSP1, BHLHE40, BICDL1, BIRC5, BIRC7, BLM, BMERB1, BMF, BMI1, BMP1, BNIP3, BNIP3L, BOK, BOLA3, BOP1, BORA, BRCA1, BRCA2, BRD4, BRI3BP, BRIX1, BRSK1, BRSK2, BTG2, BTG3, BUB1, BUB1B, BYSL, C14orf132, C17orf67, C18orf54, C19orf12, C19orf33, C19orf44, C1QBP, C1QL1, C1R, C1orf116, C21orf91, C2orf15, C2orf69, C2orf92, C3orf18, C4orf46, C5orf22, C5orf34, C6orf141, C8orf58, C9orf152, CA12, CA2, CA5B, CA9, CABYR, CACFD1, CACNB3, CACNG4, CACYBP, CALCOCO1, CALR, CAMK1D, CAMK2N1, CAMKMT, CAPN12, CAPN2, CAPN8, CAPS, CARHSP1, CARNMT1, CASKIN1, CATSPERG, CAV1, CAV2, CAVIN1, CBLN3, CBR3, CC2D1B, CCDC124, CCDC134, CCDC138, CCDC183, CCDC34, CCDC66, CCDC71L, CCDC74A, CCDC74B, CCDC77, CCDC85A, CCDC85B, CCDC86, CCDC9, CCDC97, CCL28, CCN5, CCNA2, CCNB1, CCNB2, CCND3, CCNE2, CCNF, CCNG2, CCNK, CCNY, CCNYL1, CCT5, CCT6A, CCT6B, CCT7, CD109, CD14, CD151, CD24, CD302, CD59, CD83, CDC20, CDC25A, CDC25B, CDC25C, CDC42EP3, CDC45, CDC50A, CDC6, CDC7, CDCA3, CDCA5, CDCA7, CDCA8, CDH3, CDK1, CDK11B, CDK19, CDK2, CDK2AP1, CDK5RAP2, CDKN1A, CDKN3, CDT1, CEACAM6, CEBPB, CEBPD, CEBPZ, CELF5, CENPA, CENPE, CENPF, CENPH, CENPK, CENPM, CENPN, CENPO, CENPP, CENPU, CENPW, CEP128, CEP15, CEP152, CEP20, CEP41, CEP83, CEP85, CERCAM, CERS1, CFAP96, CHAC1, CHAC2, CHAF1A, CHAF1B, CHAMP1, CHCHD10, CHCHD4, CHEK1, CHEK2, CHERP, CHLSN, CHORDC1, CHRD, CHRNA5, CHRNB1, CHST3, CHTF18, CIART, CIB1, CIMAP1B, CIP2A, CIT, CITED2, CITED4, CKAP2, CKAP2L, CKS1B, CKS2, CLDN3, CLEC2D, CLIC3, CLIP2, CLIP4, CLMB, CLSPN, CLTCL1, CLTRN, CMBL, CMSS1, CMTM3, CNKSR3, CNOT3, CNOT6, CNOT9, CNTRL, COA6, COA7, COG7, COL12A1, COL18A1, COL27A1, COL4A3, COL5A1, COL5A2, COL6A1, COL6A2, COL7A1, COMMD8, COPS3, COPS6, COPZ2, COQ3, COXFA4L3, CP, CPAP, CPE, CPNE2, CPNE4, CPNE7, CPS1, CPT1A, CRABP2, CRACD, CRACR2A, CREBRF, CREG2, CRELD2, CRISP3, CRISPLD2, CSE1L, CSPG5, CSRNP1, CSTF2, CSTF3, CTDSP1, CTIF, CTNNA1, CTR9, CTSC, CTSF, CTSK, CTSL, CTSV, CTU2, CUL7, CWC22, CWC27, CXCR4, CYB5B, CYB5D2, CYB5R1, CYB5R5, CYCS, CYP3A5, CYP4F11, CYTH1, CYTH3, DAAM1, DALRD3, DAPK2, DAPK3, DARS1, DARS2, DBF4, DBF4B, DBNL, DCAF1, DCAF13, DCK, DCLRE1A, DCLRE1B, DCST2, DCTPP1, DCUN1D5, DDIAS, DDIT3, DDIT4, DDR1, DDX10, DDX21, DDX46, DDX49, DDX55, DEGS2, DEK, DENND3, DENND4C, DENND5A, DENND6A, DEPDC1, DEPDC1B, DEPP1, DGAT2, DHCR24, DHFR, DHODH, DHRS11, DHRS13, DHX29, DHX32, DHX33, DHX37, DIAPH3, DIMT1, DIXDC1, DKC1, DKK1, DLD, DLGAP5, DLK2, DLX4, DMC1, DMRTA1, DMTN, DNA2, DNAAF9, DNAH11, DNAH3, DNAI4, DNAJB11, DNAJB2, DNAJB4, DNAJC12, DNAJC2, DNAJC9, DNMT1, DNTTIP2, DOC2B, DOCK4, DOK4, DPCD, DPH2, DPM3, DPYD, DPYSL2, DPYSL4, DRAM1, DRD1, DROSHA, DSC2, DSCC1, DSN1, DSP, DST, DTL, DTNBP1, DUSP1, DUSP10, DUSP22, DUSP3, DUSP5, DUSP8, DYRK1B, E2F1, E2F2, E2F7, E2F8, EARS2, EBF4, ECT2, EDN2, EDNRA, EEF1A1, EEF1A2, EEF2KMT, EFCAB10, EFCAB7, EFEMP2, EFHB, EFNA1, EFNA3, EFNA5, EFNB3, EGFR, EGLN3, EHD2, EIF1AX, EIF2B3, EIF3J, EIF4A1, EIF4E, EIF5A, EIF5B, ELOVL6, EMC6, EME1, EMILIN3, EML4, EMP2, ENDOD1, ENO1, ENO2, ENOSF1, ENPEP, ENPP1, ENTPD7, EP400, EPAS1, EPHA6, EPHB2, EPHB3, EPOP, EPRS1, ERCC6L, ERGIC1, ERH, ERO1A, ERRFI1, ESCO2, ESF1, ESYT2, ETFDH, ETFRF1, ETNK2, EVA1B, EXD3, EXO1, EXOSC2, EXOSC8, EXOSC9, EYA2, EZH2, F3, F8, FAAP24, FABP5, FADS3, FAH, FAM111B, FAM131C, FAM13A, FAM162A, FAM167B, FAM171B, FAM20B, FAM219A, FAM228B, FAM229A, FAM89B, FANCA, FANCB, FANCC, FANCD2, FANCG, FANCI, FANCM, FANK1, FARSB, FAS, FASTKD2, FAT4, FBLIM1, FBXL16, FBXL2, FBXL8, FBXO16, FBXO17, FBXO2, FBXO22, FBXO32, FBXO43, FBXO44, FBXO45, FBXO5, FCF1, FDXACB1, FDXR, FEN1, FEZ2, FGD4, FGFR2, FHIP1A, FHL1, FHL2, FHL3, FIGNL1, FILIP1L, FIRRM, FKBP3, FKBP4, FKBP5, FLNA, FLRT3, FLVCR1, FLVCR2, FMNL2, FOSL1, FOSL2, FOXA1, FOXH1, FOXM1, FOXN3, FOXO3, FOXO4, FOXRED2, FPGT, FRAS1, FRMD3, FSAF1, FSCN2, FSIP1, FSTL3, FSTL4, FTH1, FTL, FUBP1, FUNDC2, FUOM, FURIN, FUS, FXN, FXYD6, FYN, G2E3, G6PD, GAB2, GABARAPL1, GADD45A, GADD45B, GAL3ST1, GALNT18, GALNT7, GALNTL6, GAPDH, GAR1, GARIN5A, GART, GATA6, GBE1, GBP2, GCAT, GCLM, GCNA, GCOM1, GDF11, GEMIN4, GEMIN5, GFPT2, GGCT, GGH, GINS1, GINS2, GINS3, GINS4, GJB3, GK, GLA, GLIPR1, GLIPR2, GLRX2, GLS, GMDS, GMNN, GNG4, GNL2, GNL3, GNL3L, GNPDA2, GNPNAT1, GNPTG, GNRH1, GNS, GOLGA7B, GOLGA8A, GOLGA8B, GOLT1B, GOT1, GPAM, GPAT3, GPATCH11, GPATCH4, GPC6, GPER1, GPI, GPN3, GPNMB, GPR146, GPR153, GPR155, GPR157, GPR160, GPR176, GPR37, GPRC5B, GRB10, GREB1L, GRHL3, GRIN3B, GRN, GRWD1, GSN, GSR, GSTA4, GSTM3, GTF2IRD2B, GTPBP4, GTSE1, GXYLT1, GYS1, H1-2, H1-3, H1-4, H1-5, H2AC11, H2AC12, H2AC13, H2AC14, H2AC15, H2AC16, H2AC20, H2AC21, H2AC4, H2AC6, H2AX, H2AZ1, H2BC11, H2BC12, H2BC13, H2BC14, H2BC15, H2BC17, H2BC18, H2BC21, H2BC26, H2BC3, H2BC5, H3C1, H3C10, H3C11, H3C12, H3C13, H3C2, H3C3, H4C1, H4C11, H4C12, H4C3, H4C4, H4C5, H4C9, H6PD, HADH, HASPIN, HAT1, HAUS5, HAUS8, HBEGF, HBP1, HCFC1, HCFC1R1, HCN2, HDAC11, HDAC2, HDAC5, HEATR1, HECA, HEG1, HELLS, HES1, HEXD, HHIPL2, HIBCH, HIC1, HID1, HIF1A, HILPDA, HINT2, HIP1, HIPK2, HIRIP3, HIVEP2, HJURP, HK1, HK2, HLA-B, HLA-C, HLA-E, HMBS, HMCES, HMGB1, HMGB2, HMGB3, HMGCL, HMGCR, HMGCS1, HMGN2, HMGN3, HMGN5, HMGXB4, HMMR, HNRNPA2B1, HNRNPA3, HNRNPAB, HNRNPD, HNRNPH3, HNRNPM, HNRNPR, HNRNPUL2, HOMER3, HOOK1, HOOK2, HPCA, HPCAL1, HPDL, HPF1, HPSE, HROB, HSD11B1L, HSD3B7, HSF4, HSP90AA1, HSPA14, HSPA1B, HSPA2, HSPA4, HSPA4L, HSPA5, HSPB8, HSPD1, HSPE1, HTATSF1, HTRA1, HYI, HYKK, HYOU1, IARS1, ICAM1, ICAM3, ID4, IDH2, IDH3A, IER3, IER3IP1, IFIT1, IFITM10, IFRD2, IGFBP3, IGFBP5, IGFBP6, IL11, IL18BP, IL1RAP, IL6R, IMMP1L, IMMP2L, INCA1, INCENP, ING4, INHA, INSIG2, INSR, INTS7, INTS8, IPO11, IPO8, IQCN, IRS2, ISCU, ISM2, ISOC1, ITGA3, ITGA5, ITGAV, ITGB3BP, ITGB4, ITGB8, ITPR1, IZUMO4, JAG2, JPH2, JUN, JUNB, KANK1, KANK3, KBTBD6, KBTBD8, KCNC3, KCNF1, KCNJ2, KCNK15, KCNMB4, KCTD1, KCTD11, KCTD21, KCTD6, KDM1B, KDM3A, KDM4B, KDM5B, KDM7A, KHSRP, KIAA0319L, KIAA0513, KIAA0586, KIAA1586, KICS2, KIF11, KIF14, KIF15, KIF18A, KIF18B, KIF20B, KIF22, KIF23, KIF24, KIF2C, KIF3C, KIF4A, KIF9, KIFC1, KIFC2, KLB, KLF11, KLF6, KLF7, KLHDC4, KLHL13, KLHL24, KLHL4, KNDC1, KNL1, KPNA2, KRABD3, KRI1, KRR1, KRT10, KRT15, KRT80, KRT81, KRT83, KSR2, KYNU, L1CAM, L2HGDH, L3MBTL1, LAMB2, LAMB3, LAMC2, LANCL1, LARP6, LARS2, LAS1L, LASP1NB, LBR, LDAF1, LDHA, LDLRAD4, LENG1, LEO1, LEPROT, LGALS3, LGR4, LHFPL2, LHX4, LIAS, LIG1, LIN52, LIN7A, LIN7C, LIN9, LIPH, LIPT1, LMNB1, LMNB2, LMNTD2, LNPK, LOX, LOXL2, LPAR2, LPCAT1, LPIN3, LPP, LRFN4, LRP1, LRP8, LRR1, LRRC24, LRRC3, LRRC37A3, LRRC40, LRRC56, LRRC59, LRRC75B, LRRC8B, LRRCC1, LRRN2, LSM2, LSM3, LSM4, LSM5, LTBP2, LTV1, LXN, LYAR, LYN, LYPD1, MACF1, MACROD1, MACROD2, MAD2L1, MAF, MAFF, MAFK, MAGOHB, MAK16, MALT1, MAML2, MANBAL, MANEA, MANF, MAOA, MAP2K6, MAP3K1, MAP3K5, MAP3K8, MAP7, MAPK7, MAPK8IP1, MAPK8IP3, MAPRE2, MAPT, MAST3, MASTL, MBNL2, MBTPS2, MCCC1, MCM10, MCM2, MCM3, MCM4, MCM5, MCM6, MCM7, MCOLN1, MDC1, MDH2, MDM2, MEAK7, MEF2A, MEGF6, MEIS3, MELK, MELTF, MESP1, METRNL, METTL1, METTL13, METTL16, METTL21A, METTL4, MEX3B, MEX3D, MFGE8, MFNG, MFSD12, MGAT5B, MGLL, MICALL1, MICALL2, MICB, MID1, MIDN, MIEF2, MIF, MINDY2, MIS18A, MITF, MKI67, MKLN1, MKNK2, MLKL, MLXIPL, MMP24OS, MMS22L, MND1, MNMIP1, MNS1, MOAP1, MON1A, MOSPD1, MPHOSPH10, MPHOSPH6, MPI, MPP2, MPV17L2, MRC2, MROH1, MROH8, MRPL12, MRPL18, MRPL24, MRPL3, MRPL50, MRPS10, MRPS12, MRPS2, MRPS31, MRTO4, MSH2, MSS51, MST1, MSTO1, MT1X, MT2A, MTBP, MTERF3, MTFR2, MTHFD1, MTHFD1L, MTHFD2, MTHFD2L, MTREX, MTX3, MXD1, MXD4, MXI1, MXRA7, MYADM, MYBL2, MYH14, MYH9, MYL12A, MYL5, MYL6, MYO10, MYO5B, MYO7A, MYOF, MYZAP, MZT1, N4BP3, NAA15, NAA20, NAA50, NAB2, NABP2, NAF1, NANOS1, NAP1L2, NASP, NATD1, NAV1, NCALD, NCAPD2, NCAPD3, NCAPG, NCAPG2, NCAPH, NCBP1, NCBP2AS2, NCKIPSD, NCR3LG1, NDC80, NDRG1, NDRG4, NDUFAF2, NDUFS6, NEBL, NECTIN1, NEDD4, NEIL1, NEIL3, NEK11, NEK2, NEK6, NEMP1, NFATC2, NFE2L3, NFIC, NFS1, NGEF, NHERF1, NHP2, NIBAN1, NIBAN2, NIF3L1, NIFK, NIM1K, NINL, NKRF, NME1, NME7, NOC2L, NOL10, NOL11, NOL3, NOL6, NOL8, NOLC1, NOM1, NOMO3, NOP16, NOP2, NOP56, NOP58, NOTCH2, NOTCH3, NOVA1, NOXA1, NPC2, NPEPPS, NPM3, NPR1, NPTX1, NQO2, NR2F2, NR4A1, NR4A2, NR5A2, NRBP2, NREP, NRGN, NSF, NSMCE4A, NSRP1, NT5E, NTAQ1, NTF4, NTMT1, NTN4, NUAK1, NUCKS1, NUCLEOLIN, NUDC, NUDT1, NUDT13, NUDT17, NUDT18, NUDT9, NUF2, NUFIP1, NUP107, NUP155, NUP160, NUP188, NUP214, NUP37, NUP62CL, NUS1, NXN, NXPE3, NYAP1, OAF, OAS3, OBSCN, OBSL1, ODC1, ODF2, OGFR, OGT, OIP5, OLFML2A, OLFML3, OPN3, OPRL1, OPTN, ORAI3, ORC1, ORC3, ORC5, ORC6, OSBPL11, OSBPL6, OSGEPL1, OSGIN1, OSMR, OTUD1, OTUD6B, OTX1, OXNAD1, OXTR, P2RY2, P4HA1, P4HA2, PA2G4, PAAF1, PACSIN1, PADI2, PAG1, PAK1IP1, PAM, PANK1, PAOX, PAQR3, PAQR5, PAQR6, PAQR7, PAQR8, PARD3B, PARL, PARM1, PARP2, PARP3, PARPBP, PASK, PATJ, PBK, PC, PCBP1, PCBP4, PCDH1, PCDHAC2, PCDHGB1, PCDHGB5, PCDHGC3, PCED1B, PCLAF, PCNA, PCSK1N, PCSK6, PCYOX1L, PDCD11, PDCD2L, PDE5A, PDE8B, PDE9A, PDGFA, PDGFB, PDGFRL, PDIA4, PDK1, PDK3, PDK4, PDLIM2, PDLIM5, PDLIM7, PDSS1, PDXK, PDZD4, PEA15, PERP, PFAS, PFDN2, PFKFB3, PFKFB4, PFKL, PFKP, PFN2, PGAM1, PGK1, PGM1, PGM2L1, PHACTR2, PHC2, PHF1, PHF14, PHF6, PHGDH, PHLDA1, PHLDA2, PHTF2, PIF1, PIGK, PIGM, PIGW, PIGZ, PIK3R3, PIM1, PIMREG, PINK1, PIP5KL1, PIR, PITPNB, PITPNM3, PKD1L2, PKIB, PKM, PKMYT1, PKP3, PLAGL1, PLCG2, PLCXD3, PLEKHA1, PLEKHA2, PLEKHG5, PLGRKT, PLIN2, PLK1, PLK4, PLOD2, PLPP5, PLPPR3, PLXNA1, PLXNA3, PMEPA1, PMVK, PNCK, PNMA2, PNN, PNO1, PNPLA6, PNPO, PNPT1, PNRC1, POC1A, POFUT4, POGLUT2, POLA1, POLA2, POLD2, POLE, POLE2, POLE3, POLQ, POLR1B, POLR1F, POLR1G, POLR2C, POLR2G, POLR3B, POLR3G, POLR3GL, POLR3K, POP7, POT1, PPARGC1B, PPFIA4, PPID, PPIG, PPIH, PPIL1, PPL, PPM1M, PPP1R13L, PPP1R15A, PPP1R18, PPP1R3B, PPP1R3C, PPP1R3E, PPP1R3F, PPP1R3G, PPP2R3A, PPP2R5B, PPRC1, PRC1, PRELID1, PRELID2, PRICKLE4, PRIM1, PRIM2, PRIMPOL, PRKAR1B, PRKAR2B, PRMT2, PRMT3, PRMT5, PROSER2, PRPF19, PRPF3, PRPF38A, PRPF38B, PRPF4, PRPF8, PRPH, PRPS1, PRR11, PRR3, PRRG4, PRSS22, PRSS27, PRSS35, PRSS53, PRTN3, PSAP, PSD4, PSIP1, PSMB10, PSMC3, PSMC3IP, PSMC5, PSMD12, PSME2, PSME3, PSMG1, PSORS1C1, PSRC1, PTAFR, PTBP1, PTBP3, PTCD2, PTCH2, PTGER4, PTGES3, PTGR1, PTGS1, PTK6, PTP4A1, PTP4A3, PTPRE, PTTG1, PTTG1IP, PUM3, PUS1, PXDN, PYCR1, PYGL, QDPR, QSOX1, QTRT2, R3HDM1, RAB10, RAB13, RAB17, RAB20, RAB27B, RAB32, RAB3IL1, RAB6B, RAB9A, RABEPK, RACGAP1, RAD18, RAD51, RAD51AP1, RAD51C, RAD54L, RAI14, RALGDS, RANBP1, RAP1A, RAP1GAP, RAP1GAP2, RAPGEF4, RAPGEFL1, RARA, RASA2, RASGRP1, RASL11A, RASSF1, RASSF10, RASSF7, RAVER1, RBCK1, RBKS, RBL1, RBMS2, RDM1, RECQL4, REEP4, REEP6, RELT, REPS2, RERG, RETREG1, RETREG2, RFC2, RFC3, RFC4, RFC5, RFLNB, RFT1, RGS11, RGS9, RHBDD1, RHBDF1, RHBDF2, RHCG, RHOB, RHOBTB1, RHOD, RHOU, RHOV, RIBC2, RIDA, RIGI, RIMKLA, RINT1, RIOK2, RIOK3, RIPK4, RMI1, RMI2, RNASEH2A, RND3, RNF122, RNF138, RNF215, RNF24, RNF26, RNFT1, RNFT2, RNGTT, RPA1, RPA2, RPA3, RPIA, RPL10, RPL22L1, RPL39L, RPP40, RPS27L, RRAGA, RRAGB, RRAGD, RRAS2, RRM1, RRM2, RRM2B, RRN3, RRP12, RRP15, RRP9, RRS1, RSAD1, RSPH9, RTKN2, RTL10, RTL8B, RTL8C, RTN4IP1, RTTN, RUMY1, RUMY2, RUMY4, RUVBL1, S100A2, S100A3, S100A4, S100A6, S100P, SACK1A, SACK1D, SAFB, SAFB2, SAMD4A, SAMTOR, SAP30, SAPCD2, SART1, SASS6, SCAF4, SCAPER, SCARA5, SCARB1, SCFD2, SCIN, SCML1, SCN5A, SDC2, SDF2L1, SDK1, SDR42E1, SDSL, SEC11C, SEC14L2, SEC23IP, SECTM1, SEH1L, SELENBP1, SEMA3F, SEMA4B, SEMA5B, SEMA6B, SERBP1, SERINC1, SERINC2, SERPINA5, SERPINF2, SERTAD4, SESN1, SESN2, SESN3, SETBP1, SETD1B, SF1, SF3A1, SF3B4, SFMBT2, SFTPD, SFXN3, SFXN4, SGK3, SGO1, SGO2, SGPP2, SH3BP1, SH3BP2, SH3BP5, SH3PXD2A, SHB, SHC1, SHC2, SHCBP1, SHLD1, SHQ1, SIDT1, SIGMAR1, SIRT1, SIRT2, SKA1, SKA3, SLC10A7, SLC12A2, SLC16A14, SLC16A3, SLC17A5, SLC19A2, SLC1A1, SLC1A4, SLC22A4, SLC23A2, SLC25A15, SLC25A19, SLC25A22, SLC25A29, SLC25A35, SLC25A36, SLC25A45, SLC25A5, SLC26A11, SLC29A4, SLC2A1, SLC2A14, SLC30A1, SLC35D4, SLC35G1, SLC38A2, SLC38A6, SLC39A13, SLC41A2, SLC43A2, SLC45A3, SLC45A4, SLC47A1, SLC4A3, SLC4A8, SLC52A3, SLC5A3, SLC5A6, SLC6A12, SLC6A16, SLC6A6, SLC6A8, SLC75A1, SLC7A11, SLC9A2, SLCO4A1, SLF1, SLIRP, SLX4, SLX4IP, SMAD7, SMC1A, SMC2, SMC3, SMC4, SMIM1, SMNDC1, SMPD1, SMYD2, SNORC, SNRNP25, SNRNP40, SNRPC, SNRPD1, SNRPD3, SNRPE, SNRPF, SNTA1, SNX25, SNX29, SNX33, SOCS3, SOD2, SORBS1, SORCS2, SORD, SOX2, SP2, SPA17, SPAG4, SPAG5, SPATA17, SPC24, SPC25, SPCS2, SPDEF, SPECC1, SPEG, SPHK1, SPIN4, SPINT1, SPINT2, SPNS2, SPOCD1, SPOCK1, SPRY2, SPSB3, SPTB, SPTSSA, SRCIN1, SRM, SRP68, SRP72, SRP9, SRPX, SRRM1, SRRM3, SRRT, SSB, SSBP3, SSRP1, SSX2IP, ST6GALNAC6, STARD10, STARD13, STAT3, STAT4, STAT5B, STBD1, STC1, STC2, STEAP3, STIL, STK17A, STK39, STOX1, STRAP, STRIP2, STS, SULT2B1, SUMF1, SUN1, SUPT16H, SUSD2, SUSD4, SUV39H1, SUV39H2, SVIP, SYCE1L, SYDE1, SYNC, SYNE1, SYNE2, SYNGR3, SYNM, SYT12, SYTL2, SYTL5, TACC2, TACC3, TAF15, TAF1A, TAF3, TAF4, TAF9B, TAGLN, TAGLN2, TANC2, TAP2, TARDBP, TATDN1, TBC1D22A, TBC1D25, TBC1D30, TBC1D31, TBC1D3L, TBC1D4, TBC1D9B, TBX3, TBX6, TCAF2, TCF19, TCOF1, TCP11L2, TCTN3, TDRKH, TEDC2, TEF, TENT5A, TERF1, TES, TFAM, TFB2M, TFF1, TFPT, TFR2, TGFB1, TGFBI, TGFBR1, TGIF2, THADA, THAP10, THBS1, THBS3, THNSL1, THSD1, THUMPD2, TIAM1, TICRR, TIGAR, TIGD7, TIMELESS, TIMM10, TIMM21, TIMM23, TIMM44, TIMM8A, TIMP3, TIPARP, TIPIN, TLCD3A, TLE3, TMA16, TMA7, TMBIM1, TMC6, TMEM102, TMEM138, TMEM140, TMEM141, TMEM17, TMEM171, TMEM182, TMEM184A, TMEM209, TMEM237, TMEM25, TMEM37, TMEM38A, TMEM43, TMEM44, TMEM45A, TMEM45B, TMEM74B, TMEM79, TMEM86A, TMEM91, TMEM97, TMOD2, TMPO, TMSB10, TMSB4X, TMT1B, TMX2, TNFAIP8, TNFRSF10C, TNFRSF11A, TNFRSF12A, TNFRSF1A, TNIP1, TNNT1, TOB1, TOE1, TOMM40, TONSL, TOP1, TOP2A, TOP6BL, TOR3A, TP53, TP53INP2, TPBG, TPI1, TPM1, TPMT, TPRKB, TPST1, TPX2, TRA2B, TRADD, TRAFD1, TRAIP, TRAM2, TRAP1, TRIAP1, TRIB3, TRIM14, TRIM2, TRIM26, TRIM29, TRIM47, TRIO, TRIP13, TRMT13, TROAP, TRPC1, TRPV4, TSC22D2, TSC22D3, TSC22D4, TSEN15, TSLIG3A, TSLIG3B, TSNARE1, TSNAX, TSPAN12, TSPAN13, TSPAN2, TSPYL2, TTC4, TTC9, TTF2, TTK, TTLL3, TUBA1A, TUBA1B, TUBB6, TUBE1, TUBGCP3, TUFT1, TYMS, TYW3, UACA, UBAP1L, UBASH3B, UBC, UBE2C, UBE2M, UBE2T, UBIAD1, UBP1, UBR7, UBTF, UBXN8, UCHL5, UCK2, UCN2, UGCG, UHRF1, ULBP1, ULK2, UNC13D, UPF3B, UPK1A, UPK3B, URB1, URB2, USP1, USP13, USP14, USP35, USP39, USP40, USP43, UTP14A, UTP15, UTP20, UTP3, UTRN, VARS1, VASH2, VAT1, VAV3, VEGFA, VKORC1, VLDLR, VPS13C, VPS26A, VPS9D1, VRK2, VSIG10, VTA1, VTCN1, WARS1, WDHD1, WDR12, WDR17, WDR3, WDR4, WDR43, WDR45, WDR53, WDR54, WDR62, WDR75, WDR76, WLS, WNT9A, WRAP53, WSB1, WTIP, XBP1, XPNPEP3, XPOT, XRCC2, XRCC3, XRCC4, XYLB, YARS1, YBX1, YEATS2, YPEL1, YPEL2, YPEL3, YPEL5, ZBTB1, ZBTB22, ZBTB25, ZBTB46, ZC3H13, ZC3H15, ZC3H18, ZC3H6, ZC3HAV1L, ZFP36L1, ZFP36L2, ZFP69B, ZFP90, ZGRF1, ZMAT4, ZMPSTE24, ZNF117, ZNF160, ZNF185, ZNF197, ZNF202, ZNF213, ZNF229, ZNF250, ZNF264, ZNF267, ZNF273, ZNF274, ZNF277, ZNF292, ZNF304, ZNF32, ZNF33B, ZNF358, ZNF367, ZNF395, ZNF418, ZNF425, ZNF469, ZNF514, ZNF519, ZNF548, ZNF554, ZNF57, ZNF571, ZNF572, ZNF581, ZNF606, ZNF641, ZNF654, ZNF680, ZNF684, ZNF703, ZNF704, ZNF714, ZNF721, ZNF724, ZNF75A, ZNF772, ZNF773, ZNF774, ZNF821, ZNF836, ZNF837, ZNF92, ZNHIT6, ZNRF3, ZRANB3, ZSCAN18, ZSWIM4, ZSWIM5, ZSWIM6, ZSWIM8, ZWILCH, ZWINT, ZYX

Column: supp_073353.119_Supplemental_Tab_S1.xlsx-both_DEGs-gene_name
Caption: Supplemental Material
Genes (1111): ABCA1, ABCA3, ABCE1, ABCG2, ABHD10, ABLIM3, ACOT7, ACTG1, ACYP1, ADAM20, ADAM9, ADGRF4, ADM, AGMAT, AGO4, AHNAK, AHNAK2, AHSA1, AIFM1, AK4, AK9, ALDH3A2, ALDH5A1, ALDH9A1, ALDOA, ALDOC, ALG10, ALG6, ALOX5, ALPK3, ALS2CL, ALYREF, AMFR, AMMECR1, AMPD3, ANGPTL4, ANKEF1, ANKRD37, ANKRD9, ANKS1B, ANKZF1, ANO6, ANO9, ANP32B, AOX1, APP, ARFGEF3, ARHGAP19, ARHGAP29, ARHGDIA, ARHGEF26, ARHGEF37, ARID5A, ARL13B, ARL4C, ARLN, ARSD, ARV1, ASF1A, ASF1B, ASRGL1, ATAD2, ATAD3A, ATIC, ATP1B1, ATP5MC1, ATP6V0A4, AUNIP, B3GNT4, B4GALNT4, BACE2, BAG2, BAG3, BANF1, BAX, BCKDK, BCL2, BCL2L12, BCS1L, BEND3, BFSP1, BHLHE40, BICDL1, BLM, BMERB1, BMF, BNIP3, BNIP3L, BOLA3, BOP1, BRCA1, BRCA2, BRD4, BRI3BP, BRSK1, BRSK2, BTG2, BYSL, C1QBP, C1QL1, C1orf116, C21orf91, C2orf15, C6orf141, C8orf58, C9orf152, CA12, CA2, CA9, CACFD1, CACNB3, CALCOCO1, CAMK1D, CAPN12, CAPN2, CARHSP1, CASKIN1, CAVIN1, CCDC183, CCDC74A, CCDC74B, CCDC85A, CCDC85B, CCDC97, CCL28, CCN5, CCND3, CCNE2, CCNG2, CCNYL1, CCT5, CCT6A, CCT7, CD109, CD83, CDC25A, CDC42EP3, CDC45, CDC6, CDCA5, CDCA7, CDK19, CDK2, CDKN1A, CEBPD, CELF5, CENPK, CENPM, CENPN, CENPO, CENPP, CENPU, CEP20, CEP41, CEP83, CERS1, CFAP96, CHAC2, CHAF1A, CHAF1B, CHAMP1, CHEK1, CHEK2, CHLSN, CHRD, CHRNA5, CHTF18, CIART, CIP2A, CITED4, CLDN3, CLIP2, CLIP4, CLSPN, CMSS1, CNKSR3, CNOT9, COA7, COL12A1, COL4A3, COL6A1, COL6A2, COL7A1, COMMD8, COPS3, COQ3, COXFA4L3, CP, CPNE4, CRACR2A, CREBRF, CRELD2, CRISP3, CSE1L, CSRNP1, CSTF2, CSTF3, CTIF, CTR9, CTSK, CTSV, CTU2, CXCR4, CYB5B, CYCS, CYP3A5, CYP4F11, CYTH3, DAAM1, DAPK2, DAPK3, DARS1, DARS2, DCAF13, DCLRE1A, DCTPP1, DDIAS, DDIT4, DDR1, DDX10, DDX21, DENND3, DENND5A, DENND6A, DEPP1, DGAT2, DHFR, DHRS11, DHRS13, DHX29, DHX32, DHX37, DIXDC1, DKK1, DLD, DMRTA1, DNA2, DNAH11, DNAJB2, DNAJC9, DNMT1, DOC2B, DOCK4, DPCD, DPH2, DPYSL2, DPYSL4, DRAM1, DSC2, DSCC1, DSN1, DSP, DST, DTL, DUSP1, DUSP10, DUSP5, DYRK1B, E2F2, E2F8, EDN2, EEF1A2, EEF2KMT, EFCAB7, EFEMP2, EFNA1, EFNA3, EFNB3, EGFR, EGLN3, EHD2, EIF1AX, EIF2B3, EIF3J, EIF5A, EME1, EMILIN3, EMP2, ENO1, ENO2, ENPP1, EPAS1, EPHB2, ERH, ERO1A, ERRFI1, ESCO2, ESYT2, EXO1, EXOSC2, EXOSC9, FAAP24, FABP5, FAM111B, FAM13A, FAM162A, FAM219A, FAM229A, FANCA, FANCC, FANCD2, FANCG, FANCI, FANK1, FARSB, FASTKD2, FBLIM1, FBXL8, FBXO16, FBXO2, FBXO32, FBXO43, FBXO44, FEN1, FGFR2, FHIP1A, FHL2, FKBP3, FKBP4, FKBP5, FLNA, FLVCR2, FMNL2, FOSL1, FOSL2, FOXM1, FOXN3, FOXO3, FOXO4, FOXRED2, FPGT, FSAF1, FSIP1, FSTL3, FTH1, FTL, FXN, FYN, GABARAPL1, GADD45A, GADD45B, GAL3ST1, GALNT18, GALNTL6, GAPDH, GART, GBE1, GCAT, GCOM1, GEMIN4, GFPT2, GGCT, GINS1, GINS2, GINS3, GINS4, GJB3, GK, GLA, GLIPR2, GLRX2, GMNN, GNL3L, GNPNAT1, GNRH1, GNS, GOT1, GPAM, GPATCH4, GPI, GPNMB, GPR146, GPR155, GPR157, GPR160, GPRC5B, GRIN3B, GRWD1, GSN, GTPBP4, GYS1, H1-2, H1-4, H1-5, H2AC11, H2AC12, H2AC13, H2AC14, H2AC15, H2AC16, H2AC21, H2AC4, H2AX, H2BC11, H2BC12, H2BC13, H2BC14, H2BC17, H2BC18, H2BC21, H2BC3, H3C1, H3C10, H3C11, H3C12, H3C13, H3C2, H3C3, H4C1, H4C3, H4C4, HAT1, HAUS5, HBP1, HCFC1R1, HECA, HEG1, HELLS, HES1, HEXD, HIBCH, HIF1A, HILPDA, HINT2, HIP1, HIRIP3, HIVEP2, HK1, HK2, HLA-B, HLA-C, HLA-E, HMBS, HMCES, HMGB1, HMGN2, HMGN5, HNRNPAB, HNRNPM, HNRNPR, HOMER3, HPDL, HPF1, HSD11B1L, HSF4, HSPA1B, HSPA4, HSPB8, HSPD1, HSPE1, HTATSF1, HTRA1, HYKK, HYOU1, IARS1, ICAM1, IDH3A, IER3, IFRD2, IGFBP3, IGFBP5, IGFBP6, IL18BP, IL6R, IMMP2L, INHA, INSIG2, INSR, INTS7, IQCN, IRS2, ISOC1, ITGA5, ITGB4, ITGB8, ITPR1, JAG2, JPH2, JUN, JUNB, KBTBD6, KBTBD8, KCNJ2, KCTD11, KDM3A, KDM4B, KDM5B, KDM7A, KICS2, KIF22, KIF24, KIF3C, KIF9, KLB, KLF11, KLF6, KLF7, KLHDC4, KLHL24, KLHL4, KRT15, KRT80, KRT83, KSR2, L1CAM, LAMB3, LAMC2, LANCL1, LARS2, LAS1L, LDAF1, LDHA, LIAS, LIN52, LIN7A, LMNB1, LMNB2, LNPK, LOX, LOXL2, LPAR2, LPIN3, LPP, LRP1, LRR1, LRRC3, LRRC59, LRRC75B, LRRC8B, LSM4, LTBP2, LTV1, LYAR, LYN, MACROD2, MAF, MAFF, MAFK, MAGOHB, MAK16, MALT1, MANEA, MAOA, MAP3K5, MAP3K8, MAPK8IP3, MAPT, MBNL2, MCM10, MCM2, MCM3, MCM4, MCM5, MCM6, MCM7, MEF2A, MEGF6, MELTF, MESP1, METTL1, MEX3B, MEX3D, MFNG, MGAT5B, MGLL, MIF, MINDY2, MITF, MKNK2, MLKL, MNMIP1, MON1A, MPHOSPH6, MPI, MPP2, MPV17L2, MRC2, MRPL12, MRPL18, MRPL24, MRPL3, MRTO4, MSTO1, MT1X, MTHFD1, MTHFD2L, MXD1, MXI1, MYADM, MYBL2, MYH14, MYH9, MYO10, MYO7A, N4BP3, NAB2, NAP1L2, NATD1, NAV1, NCAPD3, NCAPG, NCAPH, NCBP1, NCKIPSD, NCR3LG1, NDRG1, NDRG4, NDUFAF2, NDUFS6, NEBL, NEDD4, NEK6, NFS1, NGEF, NHERF1, NHP2, NIBAN1, NIBAN2, NIFK, NIM1K, NKRF, NME1, NOC2L, NOL11, NOL3, NOL6, NOLC1, NOMO3, NOP16, NOP2, NOP56, NOP58, NOTCH3, NPC2, NPEPPS, NPM3, NPTX1, NR4A1, NR5A2, NREP, NRGN, NSMCE4A, NT5E, NTN4, NUAK1, NUDC, NUDT1, NUDT13, NUP107, NUP155, NUP188, NXPE3, OAF, OAS3, OBSCN, ODC1, OGFR, OLFML2A, OPN3, OPTN, ORC5, ORC6, OSMR, OTUD1, OTUD6B, OXNAD1, OXTR, P4HA1, P4HA2, PAG1, PAK1IP1, PAM, PAQR3, PAQR5, PAQR7, PATJ, PBK, PCBP1, PCDH1, PCDHGC3, PCED1B, PCLAF, PCNA, PCYOX1L, PDCD11, PDCD2L, PDE5A, PDE8B, PDE9A, PDGFB, PDK1, PDK3, PDLIM2, PDSS1, PEA15, PFAS, PFKFB3, PFKFB4, PFKP, PFN2, PGAM1, PGK1, PGM1, PGM2L1, PHC2, PHF1, PHGDH, PIGK, PIGM, PIGW, PIM1, PKD1L2, PKIB, PKM, PKMYT1, PKP3, PLEKHA2, PLGRKT, PLIN2, PLOD2, PLPP5, PLXNA1, PLXNA3, PNCK, PNMA2, PNO1, PNPO, PNPT1, PNRC1, POC1A, POFUT4, POGLUT2, POLA1, POLA2, POLD2, POLE, POLE2, POLR1B, POLR1G, POLR2G, POLR3B, POLR3K, PPARGC1B, PPFIA4, PPID, PPIL1, PPP1R13L, PPP1R15A, PPP1R18, PPP1R3B, PPP1R3C, PPP1R3E, PPP1R3G, PPP2R5B, PPRC1, PRELID1, PRELID2, PRIM2, PRKAR1B, PRMT3, PRPF19, PRPH, PRPS1, PRR11, PRRG4, PRSS53, PRTN3, PSAP, PSIP1, PSMB10, PSMC3, PSMC3IP, PSME2, PSME3, PSMG1, PSRC1, PTAFR, PTCD2, PTGS1, PTK6, PTP4A1, PUM3, PUS1, PXDN, PYCR1, PYGL, QDPR, QSOX1, QTRT2, RAB10, RAB20, RAB32, RAB3IL1, RAB6B, RAB9A, RABEPK, RAD51, RAD51AP1, RAD51C, RAD54L, RANBP1, RAP1GAP, RAPGEF4, RASSF1, RASSF7, RBCK1, RBL1, RBMS2, RDM1, RECQL4, RELT, RETREG1, RETREG2, RFC2, RFC3, RFC4, RFC5, RFT1, RHOD, RIBC2, RIGI, RIMKLA, RIOK3, RIPK4, RMI2, RNASEH2A, RND3, RNF122, RNF24, RNFT1, RNFT2, RPA2, RPA3, RPP40, RRAGD, RRM1, RRM2, RRM2B, RRP12, RRP15, RRP9, RRS1, RTL8B, RTN4IP1, RUVBL1, S100A4, S100A6, S100P, SAMD4A, SAMTOR, SAP30, SCAPER, SCARB1, SCFD2, SCN5A, SDC2, SDF2L1, SDK1, SDR42E1, SDSL, SEC11C, SEC14L2, SELENBP1, SEMA4B, SEMA5B, SETBP1, SF3B4, SFMBT2, SFXN3, SFXN4, SGK3, SGPP2, SH3BP2, SH3BP5, SH3PXD2A, SHB, SHC2, SHQ1, SIDT1, SIGMAR1, SIRT2, SKA1, SLC16A14, SLC17A5, SLC1A4, SLC25A15, SLC25A19, SLC25A22, SLC25A35, SLC25A36, SLC25A5, SLC29A4, SLC2A14, SLC30A1, SLC35D4, SLC35G1, SLC38A2, SLC38A6, SLC39A13, SLC43A2, SLC45A3, SLC47A1, SLC5A6, SLC6A16, SLC6A6, SLC75A1, SLC9A2, SLCO4A1, SMAD7, SMC1A, SMNDC1, SMPD1, SMYD2, SNORC, SNRNP25, SNRNP40, SNRPC, SNRPD1, SNRPD3, SNTA1, SNX25, SNX29, SOD2, SORBS1, SORD, SOX2, SPA17, SPAG4, SPATA17, SPC24, SPC25, SPIN4, SPINT1, SPNS2, SPOCD1, SPOCK1, SPTB, SRM, SRPX, SRRM3, SSB, ST6GALNAC6, STARD10, STARD13, STAT4, STBD1, STC1, STC2, STEAP3, STOX1, STRIP2, SUN1, SUPT16H, SUSD2, SUV39H1, SUV39H2, SVIP, SYDE1, SYNE1, SYNGR3, SYNM, TACC2, TAF9B, TANC2, TBC1D22A, TBC1D25, TBC1D3L, TBC1D9B, TBX3, TBX6, TCAF2, TCF19, TCOF1, TCP11L2, TCTN3, TDRKH, TEDC2, TES, TFAM, TFR2, TGFB1, TGFBI, THBS1, TIGAR, TIMELESS, TIMM10, TIMM23, TIMM8A, TIPARP, TIPIN, TLCD3A, TMBIM1, TMEM102, TMEM138, TMEM17, TMEM209, TMEM237, TMEM38A, TMEM45A, TMEM45B, TMEM74B, TMOD2, TMPO, TMSB10, TMT1B, TMX2, TNFAIP8, TNFRSF10C, TNFRSF11A, TNIP1, TNNT1, TOE1, TOMM40, TONSL, TOP6BL, TOR3A, TPI1, TPMT, TRA2B, TRAFD1, TRAIP, TRIM26, TRIM29, TRIO, TRIP13, TRPC1, TRPV4, TSC22D2, TSC22D3, TSC22D4, TSEN15, TSLIG3B, TSPAN13, TSPAN2, TTC9, TTF2, TTLL3, TUBA1B, TUBE1, UBASH3B, UBC, UBE2T, UBIAD1, UBP1, UBR7, UBTF, UCK2, UCN2, UHRF1, ULK2, UPK1A, UPK3B, URB1, URB2, USP40, UTP15, UTP20, UTRN, VARS1, VAT1, VEGFA, VKORC1, VLDLR, VRK2, VSIG10, VTCN1, WARS1, WDHD1, WDR17, WDR3, WDR4, WDR45, WDR54, WDR62, WDR76, WLS, WSB1, XBP1, XRCC2, XRCC3, XYLB, YEATS2, YPEL2, YPEL5, ZBTB25, ZFP36L1, ZFP69B, ZFP90, ZMAT4, ZMPSTE24, ZNF160, ZNF250, ZNF264, ZNF274, ZNF277, ZNF292, ZNF358, ZNF367, ZNF395, ZNF469, ZNF514, ZNF571, ZNF581, ZNF654, ZNF680, ZNF821, ZNF836, ZSWIM4, ZWILCH, ZWINT, ZYX
